Paper: PMC8209488
Source: Rummagene, which extracts columns of genes from supplementary tables. Genes are given as human symbols even where the study used another organism, and not in the table's order.

Column: Table_2.xlsx-Sheet1-The_200_EMT-related_genes
Caption: from ICGC database were defined as the external validation set. The EMT-related genes ( **Supplementary File S2**)  Click here for additional data file
Genes (200): ABI3BP ACTA2 ADAM12 ANPEP APLP1 AREG BASP1 BDNF BGN BMP1 CADM1 CALD1 CALU CAP2 CAPG CCN1 CCN2 CD44 CD59 CDH11 CDH2 CDH6 COL11A1 COL12A1 COL16A1 COL1A1 COL1A2 COL3A1 COL4A1 COL4A2 COL5A1 COL5A2 COL5A3 COL6A2 COL6A3 COL7A1 COL8A2 COLGALT1 COMP COPA CRLF1 CTHRC1 CXCL1 CXCL12 CXCL6 CXCL8 DAB2 DCN DKK1 DPYSL3 DST ECM1 ECM2 EDIL3 EFEMP2 ELN EMP3 ENO2 FAP FAS FBLN1 FBLN2 FBLN5 FBN1 FBN2 FERMT2 FGF2 FLNA FMOD FN1 FOXC2 FSTL1 FSTL3 FUCA1 FZD8 GADD45A GADD45B GAS1 GEM GJA1 GLIPR1 GPC1 GPX7 GREM1 HTRA1 ID2 IGFBP2 IGFBP3 IGFBP4 IL15 IL32 IL6 INHBA ITGA2 ITGA5 ITGAV ITGB1 ITGB3 ITGB5 JUN LAMA1 LAMA2 LAMA3 LAMC1 LAMC2 LGALS1 LOX LOXL1 LOXL2 LRP1 LRRC15 LUM MAGEE1 MATN2 MATN3 MCM7 MEST MFAP5 MGP MMP1 MMP14 MMP2 MMP3 MSX1 MXRA5 MYL9 MYLK NID2 NNMT NOTCH2 NT5E NTM OXTR P3H1 PCOLCE PCOLCE2 PDGFRB PDLIM4 PFN2 PLAUR PLOD1 PLOD2 PLOD3 PMEPA1 PMP22 POSTN PPIB PRRX1 PRSS2 PTHLH PTX3 PVR QSOX1 RGS4 RHOB SAT1 SCG2 SDC1 SDC4 SERPINE1 SERPINE2 SERPINH1 SFRP1 SFRP4 SGCB SGCD SGCG SLC6A8 SLIT2 SLIT3 SNAI2 SNTB1 SPARC SPOCK1 SPP1 TAGLN TFPI2 TGFB1 TGFBI TGFBR3 TGM2 THBS1 THBS2 THY1 TIMP1 TIMP3 TNC TNFAIP3 TNFRSF11B TNFRSF12A TPM1 TPM2 TPM4 VCAM1 VCAN VEGFA VEGFC VIM WIPF1 WNT5A
